Gene lists read by software from the paper's tables and supplementary files (Rummagene). Names were converted to human gene symbols, whatever the organism studied; row order is not kept.

Genes (36): SLC25A43, NXF1, ZNF684, TEDC1, DIPK1A, BZW1, MCM4, CASZ1, TIMMDC1, GINS2, TK2, ACOT7, ODF2, ABHD17B, UGP2, THAP11, ZBTB16, GTPBP2, SLC8A3, NUSAP1, EZH2, PLAGL2, CX3CR1, GCLM, FKBP5, BIRC5, CTSC, PLA2G4C, POLDIP3, TGS1, ASPM, CDC20, BHLHE40, IL18R1, CCNF, CAMK1D
Column: v1.xml-Table_2-Gene_Symbol

Paper: PMC3686481
